Gene lists read by software from the paper's tables and supplementary files (Rummagene). Names were converted to human gene symbols, whatever the organism studied; row order is not kept.

Genes (19): ATP7A, ATP7B, CDKN2A, DBT, DLAT, DLD, DLST, FDX1, GCSH, GLS, LIAS, LIPT1, LIPT2, MTF1, NFE2L2, NLRP3, PDHA1, PDHB, SLC31A1
Column: 12885_2022_10278_MOESM3_ESM.xlsx-Sheet1-GeneNames
Caption: A total of **1**  Additional file 3: Table S1. Thegene names of the 19 cuproptosis-related genes

Paper: PMC9637316
